Paper: PMC8078192
Source: Rummagene, which extracts columns of genes from supplementary tables. Genes are given as human symbols even where the study used another organism, and not in the table's order.

Column: v1.xml-Table_1-Gene
Genes (5): RORA UGT1A9 PRKAG2 PLIN2 SULT2A1
